Gene lists read by software from the paper's tables and supplementary files (Rummagene). Names were converted to human gene symbols, whatever the organism studied; row order is not kept.

Genes (6): ANKRD26 DDX41 ETV6 GATA2 RUNX1 SRP72
Column: br-56-s1-34.nxml--Known_genes
Caption: MDS with genetic predisposition (**Table 1**)  Myelodysplastic syndrome with genetic predispositionRUNX1ANKRD26GATA2DDX41SRP72ETV6

Paper: PMC8093994
